Paper: PMC5630498
Gene lists read by software from the paper's tables and supplementary files (Rummagene). Names were converted to human gene symbols, whatever the organism studied; row order is not kept.

Column: v1.xml-Table_1-Gene_symbol
Genes (16): ABCG2 CEBPB CRH CSH1 CSHL1 EPAS1 GCM1 GH2 GPC3 HIF1A INSL4 NR3C1 NR3C2 PGF PLAC1 PLAC8

Column: v1.xml-Table_3-Unnamed_0
Genes (6): ABCG2 CEBPB GCM1 NR3C1 PGF PLAC1

Column: v1.xml-Table_4-Gene
Genes (7): ABCG2 CEBPB EPAS1 GCM1 NR3C1 PGF PLAC1
